Paper: PMC2330094
Source: Rummagene, which extracts columns of genes from supplementary tables. Genes are given as human symbols even where the study used another organism, and not in the table's order.

Column: v1.xml-Table_4-Chromosome_9_VL_peak_D9S1118_region_21_900K-41_900K
Genes (20): FCGBP, CIB1, CD72, APOE, MAN2A2, IRF3, IGF1R, TGFB1, CDKN2B, CDKN2A, FCAR, SLCO3A1, ACO1, IL11RA, CD33, CNOT3, IFNK, IL11, PTGIR, CD37
